Gene lists read by software from the paper's tables and supplementary files (Rummagene). Names were converted to human gene symbols, whatever the organism studied; row order is not kept.

Genes (510): ANKFN1, SEPTIN9, NOL4, PODN, CSMD3, LBX2, GRHL3, ZC3H12D, ZAP70, NID2, SPPL2C, FGF3, ATP4B, INS-IGF2, FAAP100, HOXA9, CDK2AP1, NPY2R, ZNF682, CRHR2, TBX5, GALNTL6, KAZN, OTP, H2BW1, PRDM14, GPR135, GHDC, NELL1, TACC2, PRAC1, CYTH1, SEC16B, TMEM196, EVX2, ZNF790, MGAT1, RGS4, ASB3, LDLRAD4, LHX8, CTSZ, SLC12A4, CBLN1, RAPGEF5, PCDHGA3, RNF212, POU4F1, LTA, CA3, PCDHGA6, PAPOLB, NUP210L, H2BW2, EPHA5, CDHR2, HSF4, GLB1L, ARID5B, BRINP2, ZNF709, NR5A2, ZNF829, NAA11, TBX1, DPP6, TBXT, IRF4, CCDC166, LYPD5, PAX7, ADAMTS16, SIX6, CA8, MICU3, MEIOC, C1orf141, MUSTN1, KSR1, ZNF665, SEC14L3, VAV1, SLC6A18, TRIM71, CCNA1, GRIK1, KCNN2, FGF12, MAP1LC3B2, ZNF835, TMEM270, CPXM1, SLC5A8, DENND1B, NEUROD2, OLIG2, GPR132, KIAA1217, ZNF577, MEOX2, ZNF415, EDNRB, BRDT, DNASE1L2, HS3ST2, KLHL21, BPIFA1, NRIP2, ZNF671, RASGRF2, PISD, ANKS1B, SLC1A6, BARHL2, SERPINA10, CDH20, PHOX2A, ZNF529, ZNF229, ZNF578, BCAT1, SORCS3, ELAVL4, SCTR, CIITA, LCAT, SHANK1, OR2B11, MTNR1B, C3orf62, OVCH1, CREB3L1, LVRN, BCAR1, EN1, PTP4A3, OPRM1, ACY3, RGS22, ERMN, ZNF582, KALRN, LIPG, RAB37, GP6, ZNF583, CFAP100, FAM184B, ZIK1, KHDRBS2, CA10, PDE4B, PHYHIPL, GK2, TRPM5, NKX2-6, SORCS1, SALL3, GCM2, PRKCZ, ZNF329, HOXD4, KBTBD12, AVP, ZNF154, DPYS, KCNJ6, DEF6, ZNF662, ZNF331, HOXA2, ECRG4, NALF1, PCDHGB3, PENK, MYRF, CADPS, SOD3, MAP3K11, ZIM2, CACNA1C, UCN, ZIC1, F11R, RXFP3, GLIS3, ASB10, ADORA3, TP53AIP1, HMGB4, CASKIN2, CSPP1, AQP2, C1orf94, EFCAB10, NKX2-4, SLC13A5, BOLL, PTPN6, NKX6-2, ME3, DBX1, CIT, CYP1A1, GATA4, CSGALNACT1, PCDHB15, IGSF23, GPR158, MDGA2, VSTM2A, WDFY4, ADCY8, BST2, ZNF385A, TOX2, ABCC9, RIPOR2, TMC6, EID3, FTMT, MATN4, ZNF132, ZNF570, SEC31B, INPP5F, HOXA7, CACNA2D3, DRGX, NR2E1, PLEC, ZSCAN18, SLC16A3, GALNT17, RIN2, RAP1GAP2, CDO1, CLDN10, ZIC4, ERN2, EDN3, GRP, PRR5, HOXB1, AURKC, EVX1, PTK6, REM1, TMEM176B, ZNF470, PCDH8, ZNF560, SLITRK4, PFKP, KCNJ3, CC2D2A, ADM, FAM237A, NMBR, ZNF454, SASH3, TWIST1, RIC3, PRAME, SPI1, NPY, ITGA8, BCAN, RBFOX1, CNR1, FAM50B, PDGFD, POM121L2, SALL1, DLGAP2, HORMAD2, OR8B8, PRM2, ARHGEF25, ADAMTS10, UBL4B, GPR150, PIEZO2, WT1, ZNF177, ZSCAN1, TLX3, SLC32A1, ZNF831, KIF2B, ZNF418, MRTFB, HOXC6, ITPRIP, HOXC4, SOX1, FGFR2, MTCL3, FCER2, GABRB2, TACR3, SYTL1, SIM1, SPHKAP, OTUD6A, NME8, PAX1, INSC, ZNF347, RETN, GLRA3, CYTH4, MS4A13, PAX6, PWWP3A, QRFPR, CHRM2, ZNF793, MEI1, SPAG6, RALYL, GABRA2, CALCA, ACTA1, NLRP4, HOXD12, LNX1, ZNF880, PEX5L, ALDH7A1, PCDHB3, SHISA3, SPN, WNT3, MRGPRG, KCNAB2, ZNF528, CKMT2, ADCY4, UMODL1, TRIM15, ADA2, SLC25A2, SYT6, DCDC2, FSIP2, TTC22, COPS9, USP6, ZNF660, RFX8, TTYH1, ASIC2, MARK2, PTGFR, MSX1, GHSR, PRRT1, ZNF471, BRINP3, PDE1C, RASGRF1, PRF1, TBX20, TESPA1, PCDHGC4, OTOP2, C11orf21, CPT1B, CPNE6, ZFP42, CFAP251, MYOM2, HAND2, ELMO1, ZNF300, HTR1B, DNALI1, GFRA1, HBQ1, RBP7, PRDM8, PCSK1, PXDNL, COL25A1, ZNF135, GAB4, FES, SPMAP1, HLA-DPB1, CA7, AIRE, FAM180A, RYR2, KCNK18, GAD2, HCN1, SLC35F1, ABR, TBPL2, GRIA4, FAM163A, ESX1, ALDH1A2, B3GAT1, KCNA4, FOXG1, CLVS2, ANKRD30B, CWH43, EYA4, TNFRSF11B, SOX3, NLRP14, LOC728392, ZKSCAN4, TAC1, TBX18, TOMM20L, SOX17, GRIA2, GNG4, HOXD9, TRPC7, KLHL34, SST, ESRP2, REC114, NFIX, RUSC1, AKAIN1, PSKH2, PCDHGA12, SLC13A3, SLC6A2, SEPTIN8, CLIC3, NRN1L, KCNU1, VSX1, FGF20, DLEU7, WBP1L, SEMA4G, ZNF844, ASTN1, ST8SIA3, NFATC4, C12orf56, CLDN18, TNF, FRZB, GJD2, SLC38A4, ALX4, PROM1, ADORA2A, TTYH2, LY6K, CCRL2, EPB41L3, CTNNA2, ADGRG3, PCDHAC1, CCDC81, HOXD10, FEZF2, ADCYAP1, PTGDR, ZSCAN31, DES, RPS6KA6, PLCB1, C1QTNF7, NWD2, PDX1, HAMP, LIN28A, MARCHF11, SLC35F4, TLR9, PTH2, CLDN11, DEFB123, LHX5, TRIM40, LSMEM1, TP73, RIPPLY2, FANCD2OS, ADAP1, DNHD1, ZNF354C, LRAT, PCDHGA5, ADRA1A, CERKL, NPAS4, OR10C1, WDR88, C16orf54, GRIK2, S1PR4, MAJIN, SLC22A4, DDIT4L, SMAD9, UNC5D, USP44, GALR1
Column: media-1.xlsx-Suppl_Table1-GeneSymbol
Caption: multiple significant DMRs. The detailed DMR information regarding all significant DMRs are listed in **Supplementary Table 1**

Paper: PMC10327111
